Paper: PMC8256352
Source: Rummagene, which extracts columns of genes from supplementary tables. Genes are given as human symbols even where the study used another organism, and not in the table's order.

Column: JCMM-25-5912.nxml--mRNA
Caption: the triple network. Using the hypergeometric test, we built the ceRNA network consisted of **2**  RNAs in the putative ceRNA network in Parkinson's diseaseMYRFPLP1PRLRRASGRP3SH3TC2SLC26A9SYNPO2LTNFSF14TRAPPC3LTUBAL3VSIG2
Genes (17): ADAMTS14, ARGFX, BCAS1, CARNS1, CCBE1, CDCA3, CYP2W1, FAM120AOS, GJB1, HOXB3, LRAT, MAG, MCOLN3, MOG, MORC1, MYRF, RAMAC

Column: JCMM-25-5912.nxml--mRNA_1
Genes (11): MYRF, PLP1, PRLR, RASGRP3, SH3TC2, SLC26A9, SYNPO2L, TNFSF14, TRAPPC3L, TUBAL3, VSIG2
